Source: Rummagene, which extracts columns of genes from supplementary tables. Genes are given as human symbols even where the study used another organism, and not in the table's order.

Genes (5): LAG3, PDCD1, PDCD1LG2, SIGLEC15, TIGIT
Column: fonc-11-720125.nxml--Genes
Caption: helper T (Tfh) cells, T-helper 17 (Th17) cells, Tregs, and exhausted T cells ( **Table 2**)  Correlation analysis between HAVCR2/CTLA4 and gene biomarkers of immune cells in KIRCCorCD8+ T cellCD8BT cell (general)CD3ECD2B cellCD79AMonocyteCD115(CSF1R)TAMCD68IL10M1 MacrophageIRF5COX2(PTGS2)M2 MacrophageVSIG4MS4A4ANeutrophilsCD11b (ITGAM)CCR7Natural killer cellKIR2DL3KIR2DL4KIR3DL1KIR3DL2KIR3DL3KIR2DS4Dendritic cellHLA-DQB1HLA-DRAHLA-DPA1BDCA-1(CD1C)BDCA-4(NRP1)CD11c (ITGAX)Th1STAT4STAT1IFN-g (IFNG)TNF-a (TNF)Th2STAT6STAT5AIL13TfhIL21Th17IL17ATregCCR8STAT5BTGFb (TGFB1)T cell exhaustionCTLA4LAG3TIM-3 (HAVCR2)GZMB

Genes (32): CCR7, CCR8, CD2, CD3E, CD68, CD79A, CD8B, CTLA4, GZMB, HLA-DPA1, HLA-DQB1, HLA-DRA, IL10, IL13, IL17A, IL21, IRF5, KIR2DL3, KIR2DL4, KIR2DS4, KIR3DL1, KIR3DL2, KIR3DL3, LAG3, MS4A4A, STAT1, STAT4, STAT5A, STAT5B, STAT6, STIM1, VSIG4
Column: fonc-11-720125.nxml--Immune_cells

Genes (8): CD274, CTLA4, HAVCR2, LAG3, PDCD1, PDCD1LG2, SIGLEC15, TIGIT
Column: Table_1.docx-1-TLR
Caption: as an internal control. The primers of GAPDH and immune checkpoints were shown in **Supplementary Table 1**  Click here for additional data file

Paper: PMC8317210
